Paper: PMC6168507
Gene lists read by software from the paper's tables and supplementary files (Rummagene). Names were converted to human gene symbols, whatever the organism studied; row order is not kept.

Column: 41598_2018_Article_32910.nxml--Gene
Caption: them may be additional potential LRP-1 ligands, we analysed the conditioned media of RAP-treated HEK**2**  SECRETED proteins increased in the conditioned medium of RAP-TREATED HEK293 cellsLRPAP1IGFBP2FBN2SMOC1PLATCPEFN1NID2TIMP2LAMB1COL2A1ADAMTS1NID1LAMA4PLTPTIMP1FBLN1SERPINE2
Genes (17): CPE, TIMP2, PLTP, FBLN1, LAMA4, SMOC1, TIMP1, FN1, LAMB1, COL2A1, IGFBP2, NID1, ADAMTS1, PLAT, SERPINE2, NID2, FBN2

Column: 41598_2018_32910_MOESM2_ESM.xlsx-T3HEK-Unnamed_2
Caption: Dataset 1
Genes (1682): RSU1, OSGEP, HDAC2, TOR1B, CAPZB, MCTS1, U2AF1, ARPC1A, C5orf22, COCH, DUT, ACAT2, PTGR1, PEPD, CHST11, LAMA5, SRM, GSTM2, RTCB, SERPINH1, H3-3A, ATP5IF1, LIPA, GALNT10, GEMIN5, SNRNP70, MAPK3, ADISSP, HNRNPAB, HMGN5, FABP5, S100A13, TOMM34, GBE1, TXLNA, RUVBL1, YWHAQ, SHPK, DNM1L, FHIT, NAA15, SUCLG2, CALM1, CLSTN3, TIMCC, CTSD, PCNP, LAMB1, AHCY, ATG7, EIF4A2, COL1A1, COTL1, HNRNPA2B1, SMU1, PSMB2, NCAPH, WDR77, CRTAC1, ACTR2, GAMT, PPP4R3A, GRN, NUTF2, CUTA, GDF15, HDDC3, TF, DCPH1, FUCA2, GATD1, LRRC40, PPIF, LCP1, TWF1, POMP, HSBP1, RPL4, GLOD4, PCDH9, RPS8, COL2A1, CSE1L, EPHB2, TTC1, AK1, PSMD14, EEF1A2, NAGLU, LSM5, NAA10, MYH9, IGFBP4, LRPAP1, CNDP2, EIF3B, HAPLN3, UAP1, RPL18A, ELAC2, IRGQ, COPS6, GMPPA, HNRNPL, GINS3, NUCB2, CNTN1, USO1, DBN1, CTNNA1, HMBS, PPWD1, RPS3A, MAN1B1, CCS, CDK4, CPXM1, COL4A1, DNAJA2, CRABP2, TFG, C1orf50, NSF, PXDN, OGA, DRG1, MPI, SPARCL1, HSPD1, UBE2NL, WDR48, NUP188, MAP2K2, NUDT2, FLNC, XPO7, TXNDC17, PCMT1, RTRAF, PSIP1, SLK, MARCKSL1, CKB, MESD, EFNA1, PSMC6, CAPN1, SPARC, ACAT1, UBXN7, PTGES3, EIF3I, HIBCH, RPP40, LSM7, ASAH1, SF3B1, CCT3, ADAM9, DKK3, ANTXR1, CAB39, HEXA, RPS13, HSPBP1, FLYWCH2, MGAT5, ACO2, BAG3, UBQLN2, PGM2, RCC2, TRMT1, CRYZ, BOLA2, MCM6, SLC1A5, APOC3, AK6, HDGFL2, NPM3, ATP6V1A, TPM3, ASNS, DDX17, XRCC6, ABCF2, PSMA2, COPS7B, PDIA4, TUBA4A, FBLN1, RGN, KPNA3, SUSD5, ASS1, VCP, PCNA, PRKDC, NUP205, SNRPD1, GDI1, COL5A1, PDCD4, CLTB, CACHD1, RAE1, ISOC1, WDR1, CDC5L, GSTZ1, QNG1, TGOLN2, ALCAM, PFKP, ABRAXAS2, BPNT1, EIF5, VPS26A, CMPK1, CHPF, RPS20, RABGGTB, F11, PFKL, B4GAT1, DLD, CSK, VASN, PSMA6, BLMH, HSP90AA1, FN1, PYGB, DRG2, GGH, PLOD2, ULBP2, TRIP13, VPS35, MTREX, PPA1, UFC1, EFHD2, LAP3, SCPEP1, OSTF1, DAG1, CUL3, BID, MYBL2, TRNT1, SLC3A2, EIF2B1, BAG2, NPEPPS, POLR2H, PPP4C, CANT1, HMGB3, IDH3A, SOD2, DYNC1I2, TCERG1, FHL1, SEC23A, PSMB3, MRC2, RPL24, SH3GL1, SAE1, SRSF1, TTLL12, DOHH, LYPLA2, ISYNA1, COPB2, WRAP53, RPS6KA3, YBX1, PRDX1, ERO1A, UCHL5, PGM3, PSPH, ATP6V1B2, GNPTG, YWHAG, ELAVL1, CTTN, GMPPB, MIX23, UBE2L3, EIF4H, NDRG1, GSPT1, HEXB, PDS5A, SRP14, PRKAR2A, UBE2M, PTPRF, LMNB2, NAGA, PGM1, EEA1, ARL3, B4GALT1, RPS18, PDCL3, PRPF19, ACY1, CTSH, TSN, POLR1C, SIL1, RPS12, CADM4, UROD, LRPPRC, HPF1, POLR1B, TPI1, ERH, YBX3, DIS3, ZWILCH, AIP, VEGFA, TPT1, UNC45A, NENF, G3BP1, COL6A3, HNRNPR, BYSL, NAA50, BIN1, LUC7L3, GDF11, BASP1, IDE, PLBD2, VBP1, NPTX1, LARP1, SDF4, UBE2V2, KIAA1671, MCM3, HNRNPM, GPC3, FREM2, ELOB, MCM7, SERPINF1, LDHB, VARS1, CBX1, PPIE, C1orf56, CKAP5, NPC2, AKR1A1, GPHN, COMP, LAMA1, PCSK6, NRCAM, S100A1, ALYREF, SF3A3, TPM4, PLEC, DKC1, CRYZL1, LMAN2, SRSF3, DCTPP1, DCUN1D1, DHFR, EIF4E, SERPINB6, RPL7, CAPZA2, SERPINB1, PLTP, DNM2, ECPAS, CACNA2D1, CYRIB, SPAG9, RPL5, GSN, KARS1, DFFA, CPSF6, B3GAT3, HCFC1, SCG3, TBC1D13, GRPEL1, DSTN, USP11, CORO7, LAMA4, ACOT7, G3BP2, FNDC1, NPM1, PTPN11, MAN2B2, SEMA3E, TXNRD1, PSMD10, NCAM1, PDXK, PSMA3, CTBP2, GGCT, MAP2K1, RSL1D1, GLG1, ADAR, CCT5, SDCBP, UBE2N, EIF6, ATP5F1B, SRSF9, AKR1B1, NSFL1C, NEU1, BTD, CLIC4, FLNA, LGMN, DDI2, NRDC, CA12, RPS21, HAT1, COX5A, NAPA, PA2G4, PGK1, TLN1, POLR1A, PCDH7, ABCE1, RCN1, DNAJA1, POLA2, CLSTN1, RPL21, PRPF4, RBBP4, EPHA6, BROX, GALNT16, IMPDH1, GBA1, PSMD3, TGFBI, SNX5, PLS1, MMUT, SEMA7A, CUTC, CORO1B, FTO, RPL28, S100A12, UBA6, RAD23A, PFDN2, THOC5, MAPRE1, TPRKB, RPL15, LRRFIP1, NAXE, PPME1, SEC23B, USP14, FBL, PCDH20, TKT, CIAPIN1, ENOPH1, SERBP1, NSUN2, QSOX2, XPO1, PAFAH1B3, PSMA4, IGF2BP3, TNC, COL5A2, NPTX2, COL11A1, PABPC4, PFN1, PFDN6, CD276, TCEA1, GNE, ALDH18A1, RNPEP, LYPLA1, KLC1, SEC13, BZW1, TRAP1, NOTCH3, DPY30, BCAT1, TMOD3, CD2BP2, PAK2, TXNL1, RAN, MCM4, GFPT1, SNRPF, LSM2, HYOU1, TXNDC5, RPRD1B, PITPNA, HSD17B10, VRK1, GDI2, NUDT15, AK2, PIP4K2C, PRPSAP2, PSAT1, NIT2, FH, LUC7L2, COPB1, PPP3CA, THOC2, UHRF1, PRG4, GOLIM4, MPST, IL1RAP, PITPNB, CTSL, PSMA7, TUBB8, KYAT3, SSBP1, PTX3, METAP2, SELENBP1, CHST3, CADM1, RAD23B, IGF2R, CTH, NEFM, PPP2R5D, GALNT2, CORO1C, HSPH1, ATP6V1G1, TIMP3, VNN2, GLB1, EEF2, APIP, PGP, STC1, CDC42, ALDOC, EML2, RCC1, ATRN, NT5DC1, SMOC1, NRP2, MIF, CTSV, STAMBP, PLS3, WARS1, PPP2R2A, RPL31, RILPL1, MANBA, NIF3L1, SERPINC1, SHMT1, DNPH1, EIF4G2, ANP32E, SCLY, NQO2, SRI, PDXP, SSRP1, MCAM, RPA1, GSR, BANF1, SMC1A, HSPA9, IGFBP7, FAT1, CYCS, RABGGTA, MCM2, OSBP, PBDC1, SNRPA, AP1M1, ILKAP, PROS1, ACO1, ITM2B, HSPA6, NUP93, OGN, IDH2, DNASE2, CNBP, PWP1, IFI30, PRMT1, EZR, NEDD8, SSB, TPD52L2, EXT1, ALDH7A1, CWF19L1, SCRN3, FSTL1, PSMC5, WDR73, TPP2, HDLBP, PM20D2, ENO2, BCCIP, ILF3, SEMA3C, KHSRP, MSH2, PSAP, EXOSC7, RPS6, SHMT2, FEN1, HEBP1, HSP90B1, PRDX5, TNXB, PLOD1, ENO1, EPB41L2, HIKESHI, RRM1, RPL10A, DTD1, EIF3H, EXOSC9, GINS4, DPP3, PPA2, PRIM1, TGFB1, AP2B1, NMT1, FSTL3, USP39, COPS3, COASY, COPG1, PPM1G, GAL, LAMC1, LZIC, DHPS, MCCC2, FKBP3, BKGD, XPO5, EXTL2, KPRP, DNAJC10, SMC4, HARS1, MTHFD2, LANCL1, HNRNPF, YWHAZ, NELL2, UXS1, MBTPS1, EIF3A, DENR, MAT2A, EIF2A, HEATR1, PCBP1, NAA25, FKBP4, ADH5, TFRC, UBA1, SEC31A, ASMTL, RPS5, PSMC1, TARDBP, TBCE, EFNB2, CDV3, FLII, CAPN2, THBS1, SND1, EIF3M, RCN2, SLC38A10, CASP7, TPP1, VAT1, ADAM15, CSTB, IGF2, GLUL, CREG1, COL18A1, EXT2, RNASEH2C, IPO7, PAFAH1B1, METTL1, PLXDC2, NOTCH2, TTN, RPLP2, TIMP1, SARNP, B3GNT2, ADK, PACSIN2, PGD, GRHPR, ENPP2, SAAL1, UBE2C, NRBP1, SNRPA1, DBNL, RECK, CACYBP, H4C1, SCRN1, GALNT7, EIF2S1, ECHS1, IFT27, SEC24C, HDDC2, FAM3C, CFL2, APP, PRDX2, SNRPD2, COPS8, TXN, PSMD7, PPIA, GALNT6, CUL4B, TARS1, RIDA, GOT1, RPS16, VCAM1, MAGED2, ARPC1B, FKBP10, EPRS1, LSR, CPVL, FASN, C3, CDKN2A, EPHA7, ABCF1, IPO11, GALNT1, PARP1, DYNC1H1, UGP2, FKBP14, MAN2B1, POFUT1, AIFM1, UBE2V1, RDX, IPO5, OLA1, NUDT21, MFGE8, ATXN10, ME1, PLCG1, NCBP1, MORF4L2, BLVRA, NLN, GFUS, RPS15, AAMP, SUMF2, HPD, AARS1, GAA, ARHGDIA, SNRNP40, PSMD4, ARF4, CTBS, PPIB, GSTO1, PRKCSH, GLS, PAPSS1, OTUB1, NOTCH1, B4GALT3, LSM8, KPNA4, ABHD10, PTMS, RNASET2, METAP1, NUCB1, UBA5, PLOD3, DIAPH1, ELOC, RPL27, TXNDC12, CIAO1, MMS19, GORASP2, GSTP1, SH3BGRL, TBCB, PEA15, PRDX6, NAGK, CLPB, LGALS3BP, GM2A, RBM3, BTF3L4, HK1, OAT, PSMD1, VPS25, CCDC124, PSMB5, PGF, PSMD13, RARS1, SRP9, DNMT1, PGAM1, MRI1, NAP1L1, GATD3, PARK7, DNAAF5, LUM, NCAPD2, TERF2IP, CBR1, OGFOD1, PITHD1, YWHAB, EIF3L, PRMT5, UCHL3, CNPY2, PDLIM5, DHX15, DSC3, CNN3, FBN1, KPNA1, CTSZ, RCN3, PRCP, NDUFAB1, NT5C2, MYL6, DBI, GALNS, QPRT, SRRT, KPNB1, FBLN5, RANBP1, GCN1, VNN1, TOP1, PDCD5, HSPE1, HS6ST2, SNRPE, PSME4, HNRNPA3, CLTA, GRB2, PSMC3, HDHD2, ILF2, REXO2, CHMP4B, DNAJC9, PHPT1, EEF1E1, FBN2, IMPA1, ROCK2, NIT1, ADAM22, PDAP1, LTA4H, ACP1, CUL1, MFAP2, PLAT, MAT2B, HYPK, AKAP12, CDH11, CLN5, TCP1, NDNF, RRM2, CDH6, DR1, NCR3LG1, YWHAE, FDPS, RPL3, ALDH16A1, GOT2, ATP5F1A, QSOX1, CPNE3, CHGA, EIF4A3, CTSB, PDCD6IP, GTF2I, GALM, ENPP1, PPM1F, ZYX, PTK7, LAMP2, PNO1, LARS1, CMBL, RBP4, CELSR2, ETFB, PPP6C, WDR12, F10, RPL17, RPA2, BTF3, PSMB4, PHF6, CSF1, PRSS23, PDHB, CARS1, PPP2R1A, RECQL, EIF2D, PTPRS, TIPRL, TOR3A, EMG1, METRNL, TYMS, HMGN1, RANBP3, BCAT2, ACLY, THUMPD1, IVD, LZTFL1, EIF3G, CHORDC1, HINT1, DNAJB11, KIF5B, ALDH2, SPTAN1, PPIL1, CBX3, SLIT1, TKFC, IDI1, PSMC2, HNRNPU, TOR1AIP2, PDLIM1, PAICS, ECH1, CBFB, EPDR1, ANXA5, GALK1, PPIH, QTRT1, ADSS2, RAB21, TGFBR3, APOC1, SNX6, RTCA, FASTKD4, C1QBP, MDH1, ATP1B3, PCOLCE, PMVK, ANGPTL3, ACTR1A, HEBP2, NARS1, NHLRC2, SF3A1, IQGAP1, AASDHPPT, CPOX, RAP1GDS1, CLNS1A, PTGFRN, ANP32B, MAP4, SLIT2, CCT6A, PNPT1, QPCT, DCTN1, PFAS, SMC3, MAPRE2, CDC37, PSMB7, P4HB, GGPS1, PSME1, RAB35, HSPA4L, EIF3J, GPD1L, AKR7A2, MATN3, RPSA, PAFAH1B2, CAPRIN1, KYAT1, FARSB, SF3B3, SUGT1, MCMBP, CBS, GINS2, STUB1, GCLM, TWSG1, PTPRK, NEK9, ABRACL, NID1, GLMN, PTMA, PRPSAP1, ATP6AP1, HSPA4, MAPK1, UBE2I, PITRM1, XYLB, EIF4A1, PSMG2, WDR44, GLA, ITGB1, MCM5, ME2, COL6A2, HSD17B4, RO60, GPI, PTER, EIF4B, DNAJC2, CAPZA1, HDHD5, SNRPD3, NAE1, BLVRB, HEATR3, PSMD12, EXOSC2, SPR, GNPNAT1, OAF, APEX1, COLGALT1, RPIA, IAH1, ESD, USP5, APRT, ALDH9A1, HSPA8, POMGNT1, GMDS, BAG6, VPS29, APEH, MORF4L1, CAPNS1, NID2, P3H1, CD44, GNS, KPNA2, CLIC1, ARPC3, GLRX3, PFN2, YWHAH, PRDX3, MANEAL, CD55, INTS14, SOD1, LTBP3, LOX, SNX2, UBA3, ARL2BP, EIF3E, CDH2, DDX39A, RPL12, TRIM28, EEF1G, COPA, PNPO, KIFBP, COPS2, RPS7, AIMP1, MYH10, HADH, PSMD9, PSMB6, PPID, CRKL, GCLC, RFC5, NACA, PKM, SEPHS1, KPNA6, IARS2, NONO, EFTUD2, LTBP1, MGAT1, GMPS, TSNAX, F13A1, AIMP2, CD81, KCTD12, LSM3, EPS15L1, DPYSL2, ETFA, NUP37, RPS2, PSMD8, ALDH1B1, NAMPT, THBS4, PPP1CA, PPT2, AHSA1, THOP1, PSME2, SERPINE2, COA7, PTBP1, OXCT1, GOLM1, ACYP1, CUL5, PGLS, ANKFY1, HSPA13, SKIC8, CALR, SF3B5, NUDT5, CCT4, GART, PMPCB, MDH2, EFNA5, MAD2L1, IPO9, TRIM25, COL4A2, MYDGF, FGFR1, PLA2G15, RPRD1A, RNH1, TPMT, GSS, PPP1R7, SMS, FUBP1, PCBP2, CDK2, SYNCRIP, PTPRG, CILP2, NLE1, ACTN1, EDF1, COPS5, PSMG1, CDH13, RPS24, EIF3F, AP1B1, PSMA1, ADAM10, CA2, LGALS1, NCDN, CFL1, ATP6AP2, PLXNB2, CIRBP, SFPQ, RPLP1, NANS, FSCN1, EIF3K, HNRNPK, ARPC4, DPH5, EMILIN2, TXNDC16, CPE, PVR, CA11, SUMO2, MMP2, HSPG2, BZW2, FKBP1A, HNRNPD, CAP1, NUDC, RPS9, CDK1, UFM1, CCT2, RPS15A, DDX1, TUBB, DDB1, ERP44, GPC1, PPIC, IFT25, ENAH, PPP1R14B, SERPINI1, C1R, UBFD1, IGFBPL1, PTPA, GPS1, SMARCC1, GMFB, SORD, EIF2S2, ANP32A, ENSA, HMGB2, RBBP7, S100A11, U2AF2, RAB5C, CTSA, CTNNBL1, RPL19, ACAA2, EFEMP1, LSM4, ARHGAP1, ADAM17, EPHA4, STC2, GRWD1, GSTM3, DNAJC7, YARS2, LRRC47, SF1, DIABLO, VCAN, VIM, PSMC4, NUP43, DDX21, DSP, PNP, PPP1CB, DHX9, UBA2, ILK, QDPR, ABHD14B, HSPA14, PSMB1, SGTA, CLEC11A, IGFBP5, OXSR1, CSTF1, CTSC, PRPF8, STMN1, HSPA5, PIR, XPNPEP1, LSM6, TAGLN2, CLTC, CELSR1, PRKAR1A, COPS4, PPCDC, XYLT2, FARSA, CDH5, RPS4X, TNPO3, CLUH, ADI1, CCT7, CFAP298, RFC2, STK26, NOP58, BHMT, NASP, LACTB2, BMP7, GCDH, ITPA, TNPO1, PPP1CC, STIP1, FAM50A, NUMA1, CSNK1A1, PUF60, B2M, HSP90AB1, LRP1, KHDRBS1, PCSK1N, PPP5C, CTPS1, TRMT112, CHID1, ACTN4, CUL2, HGFAC, RPS3, VCL, ARFIP2, ERP29, RBM8A, ETF1, FUCA1, H1-0, ECI1, SKP1, DCK, COPZ1, CAT, GAPDH, HPRT1, RPL10, TALDO1, MTHFD1, AP1G1, CLU, MGAT2, GABARAPL2, CS, TK1, MANF, DARS1, MVD, MAN1A1, DPYSL3, SPTBN1, SF3A2, SAR1A, AGRN, IGFALS, APOB, GANAB, MTAP, APOE, IFIT5, PUS1, HLA-C, SUMO1, SDHA, ARSA, NME1, TIMM13, NRP1, RPL22, POFUT4, PDIA3, IARS1, DDAH2, G6PD, UPF3B, EEF1D, EEF1B2, DSC2, CAND1, TIMM8A, WDR5, CASP3, LMNB1, H3C1, CCT8, DCXR, C1GALT1C1, ATIC, SUPT16H, HSPB1, EXOC7, THOC6, APLP2, EIF2B2, ARPC2, ELP1, HABP2, IPO4, LTBP4, PDHA1, UBLCP1, APOM, TPR, PCSK5, PSMA5, LDHA, USP7, NT5C, GMPR2, EIF3D, FAM20B, NUCLEOLIN, API5, DSG2, ARCN1, PSME3, BUB3, PSMF1, COL6A1, NPTXR, PLIN3, ABHD14A, TMSB4X, YARS1, RANGAP1, UBXN1, CD109, AGL, FAF1, DNAJC8, ACTL6A, PCOLCE2, GAS6, SEMA4B, THOC3, UGGT1, HDGF, NEO1, TUFM, GXYLT1, PSMD11, STRAP, UBE2S, NECTIN2, HUWE1, PLPBP, SNRNP200, NHERF1, ACBD3, MYG1, JPT1, ALDOA, MINPP1, SUCLG1, CALCB, CCDC43, WDR82, HIBADH, SBSN, GPC4, RPL18, DYNC1LI1, CHST12, MTPN, PHGDH, UBE2K, PREPL, MAN2A1, LMNA, UGDH, ALDH1A2, CARHSP1, TWF2, ARFIP1, CKMT1A, TFAM, PREP, TIE1, CAD, HINT2, ATP6V1C1, SNU13, SRPX, CST3, DHX38, NAP1L4, FANCI, ACTR3, ARIH2, LRP2, RPL13A, BAX, PUDP, PPT1, PTGR2, PTPRC, CPNE1, USP10, MARCKS, SPON1, FERMT2, RPA3, PAM, PPAT, GNPDA1, MATR3, DDX39B, HMGCS1, RBM12, PROCR, DDX6, UCHL1, XRCC5, HBS1L, HTRA1, PRIM2, RAB7A, SLC39A10, PSMD2, GET3, CANX, IGFBP2, RPL9, PRDX4, ADPRS, PRPS1, POGLUT3, DCTN2, PYGL, ACADM, RRP9, CSDE1, PAAF1, EXOSC4, ADAMTS1, IDH1, PSMD6, CHST14, FLNB, TIGAR, ROBO1, UMPS, PPIL4, COPE, IGF2BP1, TFPI, CRK, COMMD9, ADD1, RUVBL2, MDK, JUP, COL1A2, PFDN5, SKIC2, PODXL2, SERPING1, DDAH1, MAPK14, FMOD, FRAS1, PGRMC1, TIMP2, ADSL, LOXL2, GTPBP1, GLO1, BDH2, RPL6, TRAPPC4, RPS11, TES, DARS2, TBCA, KIF11, MACROH2A1, XPOT, FAH, SF3B2, ACAN, PDE12, PMPCA, EIF4G1, CALU, RACK1, CDK6, PDCD10, RPL11, KTN1, PEBP1, MSN, PDIA6, ADA, IMPDH2, EXOSC8

Column: 41598_2018_32910_MOESM2_ESM.xlsx-HEK_RAP-Unnamed_2
Caption: Dataset 1
Genes (1349): SOD1, HMGB2, PSMC2, CHPF, JAM3, FLNA, PGM3, DARS1, RPL34, AGA, PPP2R2A, ADSS2, SPARCL1, BROX, UBE2O, CD63, OGFR, H1-10, MCM6, PGRMC1, IRS4, USP14, PHPT1, EEF1D, CALU, SMC2, ELOC, GDI2, SRSF7, RBBP4, DLD, CHST3, ARPC3, GNG12, MCAM, FTO, SLC3A2, CACNA2D1, NARS1, PAICS, TGM5, SF3B3, CNBP, CPVL, RPL5, SERINC1, EPHA6, TOM1L1, SSBP1, THBS4, SETDB1, HNRNPM, MAPRE1, ARPC2, GPC4, LAMP1, PNN, NUDT5, IGF2, PGD, NUCB2, TSPYL2, S100A8, RRBP1, PCBD1, TMSB4X, QPCT, MAGOHB, PTPRJ, COA7, NRP1, EIF4EBP2, RAP2C, APP, RPL6, NDST1, TOR1AIP2, PVR, GGCT, RTN4, PITHD1, CCT8, DCTPP1, CA2, LTF, DLK2, CDSN, RPS8, GLO1, SCAF11, CHMP4A, GRB2, RRM1, PHGDH, CSF1, IPO9, CFL2, TUBB, MIA3, IGFBP6, TKT, DNASE2, HS6ST1, ECI1, ROR1, C1QBP, TXN, NAA10, HK1, MAN1B1, RCN3, ADPGK, LAMB2, MCM5, LRRC47, ACTN1, TGFB1, MYDGF, HMBS, PSMC4, CLTB, SORL1, AKR1B1, EEF1G, CA8, SOD2, VTA1, EPB41, GM2A, IFI30, SPEN, CLTC, NOTCH3, TRAP1, CALML5, AIMP1, PSMC3, SMS, CD2AP, LRRFIP1, AK2, COL4A2, ADAM22, ATXN10, ELOB, PRMT5, HEXB, COL12A1, EIF3M, DDX6, GFUS, MAN2A1, CKB, TALDO1, FLRT3, CNTN1, MTHFD1, RPL29, RUVBL2, MARCKS, ADAM9, VNN1, RPL7, THRAP3, CTSH, PSMB2, ALDH1A2, NECTIN2, EXT2, YBX3, FLNB, NAMPT, MATR3, BPIFB1, UNC5C, QSOX1, PCDH10, SETD7, EIF3J, PSMA2, COPS5, CREG1, SLC16A1, RCC2, PTPRK, SEMA3D, SCG3, G3BP1, YWHAB, SPTAN1, ACTR2, ISOC1, GLG1, EIF2A, HSPD1, FRAS1, VCP, LAP3, KPLCE, TPM3, CSDE1, ENO1, B3GALT6, APEH, TARS1, LAMA2, DNAJC9, B4GAT1, RPL27A, PLBD2, SF3A3, FSCN1, NEU2, FAM234A, DBNL, LRP2, CILP2, CSE1L, ARPC1B, CCT5, COPB1, TGM1, CUL4B, RPL36, NRDC, ACO1, HP1BP3, LAMB1, PDIA6, COL14A1, CD55, TTLL12, CHST14, SUMF2, MCM4, FGFR3, CTSF, TSPAN14, RPE, PTMS, CD302, COL3A1, RPL23, CNDP2, DUT, CASP8AP2, NANS, ATRN, GNPDA1, TSN, CCT6B, CACYBP, GINS2, EPDR1, COL5A2, S100A11, BPNT1, GANAB, BABAM1, UBA2, RNPEP, NOTCH1, PDCD5, RPLP1, ARCN1, FLT1, PGM1, SERPINB6, DSG1, PRMT1, NUCB1, VAT1, MAP1B, AKR1A1, SLC38A2, FASN, QSOX2, HSP90AA1, LSM5, KARS1, SNRNP70, G3BP2, ASNS, PLOD3, VPS35, PSAT1, PDIA3, SPRING1, CS, RPS24, PA2G4, DFFA, JCHAIN, GGH, AHCY, PSMD3, MANEA, CRTAP, DCUN1D1, RPS25, GART, EPHB2, DIP2B, IPO5, EIF5, PFDN6, AGRN, RPS5, ADAMTS3, YWHAG, MANBA, PHF6, IDE, PLD3, GPHN, RPSA, EXTL2, BCAM, HDDC2, PSMD4, FKBP4, CAT, SRSF3, GLA, LTBP4, CCT2, EGFLAM, SMC1A, IQGAP1, RPL19, EML4, GSTM2, LDLR, MINPP1, PRDX6, SNX2, UCHL5, CHORDC1, IGF2R, SEMA3F, SPTBN1, RPL17, NHERF1, TIMM13, HSBP1, XIRP1, KATNAL2, SCUBE1, EPB41L2, COPS4, HNRNPK, TSG101, ACAT2, CAD, NIF3L1, FEN1, TXNDC17, PRPF38B, MGAT5, MDK, CRIM1, PSMA3, CD320, RPS14, EIF3B, PPT1, GRPEL1, VEGFB, SDC4, DKK3, HSPG2, SLPI, SNRPF, LUC7L3, RPL31, LSM3, PPP2R1A, RPA1, PSME1, CALR, EPRS1, SEMA6A, HLA-A, NUDC, UXS1, SLC39A10, PCNA, BZW1, MRC2, PSAP, APOB, SUPT16H, MFGE8, FKBP1A, MSN, RPL11, RABGGTA, TOP1, PTPRF, EIF4EBP1, GTF2F1, RPL8, LMAN2, NOLC1, MXRA7, USP39, CBX1, MMP11, GOT2, HSPA4, DNAJA2, PSMA7, DCD, RPS9, TUFM, ALCAM, SEMA3C, CUTC, EMILIN2, KIFBP, SEMA7A, NCR3LG1, NPTX2, ERH, RAD23A, GNS, EIF3A, IDH1, ARIH2, KCTD12, PSMA5, MYH10, NSFL1C, TGFBR3, CBS, NID2, ACAN, LAMA4, PDGFA, LRP8, S100A13, CD44, SERPINB12, CMBL, LARS1, SMOC1, IL1RAP, HSPA6, PSMD1, SPARC, MARCKSL1, DEK, POF1B, SERINC3, KPNA2, DCTN2, PLEC, FBLN1, GALNT7, PDCD6IP, ABHD15, GINS3, HSP90B1, MRI1, GMNN, EZR, ZRANB3, NID1, HSPA13, NAA25, GBA1, PODXL2, SDCBP, TAGLN2, NT5DC1, EFEMP1, CD46, SGTA, LTBP1, PPWD1, XYLT2, ATP1B3, DDX39B, MAN2B1, CD151, TTN, NAP1L1, THBS1, HSPH1, PTPRS, EFNA1, SERPING1, FERMT2, PGP, LAMA1, GCNT1, PLXDC2, DBI, RPS11, NTN1, NPM3, GAA, PGLS, METAP2, APOE, LOXL2, OLA1, SFN, PRDX1, SUB1, MCF2L2, ATP6AP1, PEA15, BCCIP, LAYN, FBN2, NAGLU, HPRT1, COPB2, KPNB1, HAT1, PSMD11, PSPH, PCSK5, AHSA1, RPL30, MIF, RARS1, MGAT1, TNFRSF21, BANF1, GALNT6, EIF3D, PROS1, SKP1, GALNT10, OSBP, NRCAM, CLNS1A, CDH6, NPC2, FABP4, CPD, TMED3, PSMC6, XPO5, TWF1, RPS13, CCT6A, UGP2, CHST11, SMC4, CLIC1, HNRNPA2B1, RPL21, CCDC124, PSMD13, PDXP, TERF2IP, RCN1, PROCR, PKM, PRTG, CAND1, EIF4B, RTN4RL2, DBN1, DSC3, PYM1, ZBTB14, EIF1AD, CTSB, KRT6B, SERBP1, FUCA2, SLC7A5, ACTG1, LTA4H, HBA1, EFNA5, CRELD2, GNG5, ZRANB2, FN1, FHL1, PPA1, CTSV, PSMF1, PPP6R3, PCDH7, NEO1, CLTA, EIF2S1, RPLP2, YWHAH, RUVBL1, RECK, TRIM28, PSMD9, PDAP1, CAST, FBLN5, NACA, PFDN1, PKP1, LGALS3BP, TGFBI, TFRC, PCDH20, KRTAP13-1, SRSF2, PSMB3, DMBT1, MAT2B, ADAM15, RPA2, HARS1, RTRAF, RAB21, EIF2S2, EIF6, SEMA3A, SERPINF1, TIMP1, CAPZA1, WDR44, LSM8, HMGN5, CMPK1, PSMB5, PPIL4, PSMD2, POMK, CRKL, SRRM2, PLXNB2, PSME3, PABPN1, UROD, DSC1, TOMM22, OGFOD1, ALDOA, PSMA4, CTH, NBL1, COPS3, PIN4, RSL1D1, B3GAT3, CHGA, RANBP3, PIP, CCN1, TNC, HNRNPU, MAP4, SIAE, MBTPS1, PREP, VPS37B, NAP1L4, ENOPH1, SAE1, ADAMTS1, XPO1, LZTFL1, RPS20, MESD, NENF, PCOLCE, CPNE8, CSPG5, COPS7A, CCN2, NOP56, AZGP1, BLVRA, PDGFRL, C1GALT1C1, HAL, U2AF2, HMGCS1, CLU, TPR, ESD, LRP4, COL1A1, MUC5B, PTPA, EFNB1, NUMA1, VNN2, SDC1, PSMB4, BLMH, IRGQ, B2M, ATP1A1, P3H1, H4C1, CPOX, PCDH9, TOLLIP, CADM4, GLB1, PPP1R14B, ATP6AP2, NOP2, CRABP2, RPL18A, KTN1, MYH9, API5, UCHL1, MXRA8, LGMN, LAMA3, PPP5C, CLSTN1, ACLY, CTSZ, CAPRIN1, SORT1, PDXK, KPNA3, MANEAL, CFL1, CASP14, RAN, RYR3, EGFL7, HEXA, UBA1, IPO7, DNPEP, FABP5, APEX1, NEU1, CD276, EIF3G, COPS2, SRM, VEGFA, RAB2A, CBX3, ERP44, ISYNA1, P4HB, GSTP1, EFTUD2, ARPC4, HSPE1, ROBO1, ENSA, COL2A1, UAP1, TPST1, TPD52L2, IGSF8, OSGEP, XPNPEP1, RAB7A, ACO2, PLS3, HSPA9, UBE2L3, ACBD3, ACTN4, APLP1, CDH13, LAMP2, MVB12A, COPS8, GALNT2, SDK2, A2M, CLSTN3, APOC3, PPIA, PRPF19, ZNF428, PITPNB, HSP90AB1, CTSD, ILF3, NEFM, CASP3, GSDMA, LMNB1, NCDN, DSG2, PXDN, RBX1, TGOLN2, CANT1, MYL6, RDX, ATP5F1B, BPIFA1, NUDCD2, RAB8A, VBP1, COL1A2, CCT3, LDHB, WDR5, PLEKHG4B, S100A9, CDC37, PARP1, CIAO1, IGLL5, RPL4, NPEPPS, PRNP, PSMD10, LRP1, PSMA1, IGFBP4, GOLM1, LRP11, TPI1, JUP, HDGF, CAP1, MAT2A, NPTXR, RPL10A, VWA1, GINM1, IGFBP5, SRSF1, AIMP2, ACTR1A, KRTAP13-2, KRT2, AGL, MFAP2, CUTA, NOTCH2, JPT1, CELSR1, RWDD1, DDB1, TPP1, NAA15, PRH1, CHMP4B, AASDHPPT, GINS1, RBP4, LYZ, FGFR1, LUC7L2, DDAH1, SEMA3G, RACK1, USP7, PLAT, YARS1, DSP, TSNAX, ADAM10, CIAPIN1, GNB1, YBX1, NECTIN3, SUMO2, CKAP5, SERPINE2, EIF3I, FARSB, ZYG11A, HEXIM1, DTD1, PTK7, KRTAP11-1, SRSF6, FAM3C, ENPP2, RBBP7, GBE1, HTATSF1, SLC39A14, PDIA4, STRAP, CLN5, PSMG1, RPL18, GPC1, PSMD7, CORO1C, RPS23, PGK1, EPHA4, PTPRU, PTGES3, LAMC1, PTGFRN, IARS1, GDI1, RPL12, ACTB, RPL32, EIF5B, CSTA, BOLA2, CSTB, PFN1, LRRC15, XRCC5, PFAS, HMGB3, CEP164, HNRNPAB, PFDN2, VPS26A, ALDH9A1, CASK, B3GNT2, MED24, PTPN11, TGM3, PSMB6, TIPRL, PSMB1, MGAT2, RPS21, CPE, XRCC6, VPS37C, ADGRL2, CDK6, PCNP, TCOF1, GNAI3, PLOD2, MDH1, HMGN1, ADSL, NECTIN1, VARS1, STOM, NCAM1, GJA1, MACF1, RPL14, CHST10, ADAM17, STC2, RANBP1, HNRNPD, MPI, RPL23A, SRP9, PSMD12, GALNT1, VCAM1, YWHAE, HNRNPL, SCRN1, GMPS, TPT1, RPS12, PRDX4, EIF3L, PSMC5, ERO1A, ANXA1, NUCLEOLIN, PLOD1, SLC7A1, WDR77, TBCB, PAFAH1B1, CARS1, GTF2I, NRP2, MTAP, GPC3, WDR12, NICOL1, RPL37A, GPI, VLDLR, IGFBP7, GLOD4, LDHA, BTF3L4, MET, EPHA7, TSPAN7, FDPS, EIF4A2, SDF4, VWF, CDC42, ABCF1, AAMP, PAFAH1B2, FGFRL1, ARRDC1, PYGL, VCAN, ILF2, FAT1, LMNB2, PNP, PSMA6, SERPINI1, PSMB7, PLS1, DDX21, RPL27, EIF2B1, SULF2, PPM1G, MEGF10, CTBS, RAB5C, SERPINB1, SLIT2, LMNA, SUGT1, RAD23B, BTF3, SBSN, PSMD6, GALNS, RBM8A, AIFM1, SPON1, DNMT1, IGFBP2, GRWD1, BMP1, SLC1A5, USP5, EIF4A1, TRA2A, TXNL1, ARHGDIA, NRXN1, ANP32B, FAT4, DCBLD1, IMPDH2, EIF4A3, CSPG4, CBX5, STIP1, HSPA4L, NLN, THUMPD1, PRCP, RPL13, SSB, ERP29, UCHL3, MMP2, PRDX2, FAM3A, RCN2, ANP32E, DPP3, FUCA1, EXOSC7, DNAJA1, CTSL, EHD4, SAP30BP, DNAJC8, SND1, CDV3, TXNRD1, SUSD5, PTX3, ACP1, GALNT18, NAA50, THOP1, EIF3H, CTSA, ARHGEF18, EPHB4, ADH5, GYG1, EPB41L3, HMGA1, IL6ST, GAS1, GSS, DRG1, PAM, CELSR2, TSPAN3, ENPP1, PARK7, ADK, MDH2, KIF20B, SLC38A10, NPM1, ARG1, OTUB1, SSRP1, GSTO1, TXNDC5, CACHD1, PFDN5, YWHAQ, RNASET2, WARS1, RPS18, MCM2, FKBP10, COL6A1, BGN, CPPED1, SLTM, EEF2, HSPA5, GLUL, ASAH1, AARS1, PLA2G15, RPL35, PLTP, YIPF3, MUC5AC, G6PD, KYAT3, PTPRG, TUBB8, LRPAP1, TFPI, ACTR3, SF3A1, PIGR, AMOTL2, COCH, ZPR1, EXOSC9, RPS3A, FYCO1, PPL, PCSK6, HSPB1, RPL7A, CAPZB, PBDC1, PCMT1, SEZ6L2, PEBP1, NMT1, ALKAL1, HUWE1, DPY30, S100A12, RPL9, UTS2, EFNB2, RANGAP1, KIF14, CD81, FH, HS6ST2, RPS3, CNPY2, RPS19, SAFB, CCT4, ARIH1, SDC2, HYOU1, KPNA1, VIM, FBN1, GAPDH, CALML3, CD109, UBLCP1, SCARF2, TXLNA, DSC2, ETF1, CHMP5, EIF3F, BCLAF1, EEF1E1, MAN1A1, DENR, PIPOX, EDA, CTSC, PCBP1, GOT1, VASN, CLIC4, MAD2L1, SORD, FSTL1, GOLIM4, FKBP3, SAAL1, PFDN4, NASP, BCHE, LSR, DHX15, SPOCK2, EIF4E, TLN1, STMN1, TTYH3, FAF1, RPL28, RPS2, YWHAZ, TMPO, RPL15, HEBP2, ACIN1, NAXE, CD59, PTMA, AK6, HPD, TMEM132A, ALDOC, TSPAN6, LTBP3, LANCL2, BSG, VCL, NPTX1, STMN2, GLRX3, EIF3E, GSR, CD58, MRTO4, NME1, CD99, CADM1, FREM2, DGCR2, COPA, PCOLCE2, RPL3, MTPN, TBCA, B4GALT1, HPX, CD9, CTPS1, WDR1, DDX39A, S100A14, MASP1, UBE2K, CALM1, HTRA1, CST3, DAG1, SPP2, CHMP2B, RNH1, NELL2, TIMP2, LGALS7, ARSA, NCAPH, EXT1, SRSF4, COL6A2, CBR1, BTD, IPO4, RPS4X, DCN, CUL1, SMC3, PEPD, ATIC, GRN, HABP2, MAPK1, RO60, LAMA5, PRKCSH, PCSK1N, ABI3BP, GPS1, GAS6, H1-0, RPS6, COL5A1, ANP32A, LUM, FURIN, OAF, CDH2, MCM3, PPP1R7, F2, TPM4, ITGB1, ATG3, TWSG1, NQO2, EEF1B2, NUCKS1, APLP2, ME1, PPIB, SUCO, C1R, NCCRP1, HSPA8, CANX, GSN, FAH, KPRP, H1-4, PIK3IP1, CCT7, NCBP1, SNRNP200, RPS16, RPL24, SRP19, C1orf56, CRISPLD1, PACSIN2, UBR7, KRT1, NUTF2, TSR2, NUP43, ARL2BP, PRDX3, SGCE, TNPO1, ADISSP, SLITRK5, IST1, TCP1
